Source: Rummagene, which extracts columns of genes from supplementary tables. Genes are given as human symbols even where the study used another organism, and not in the table's order.

Genes (6): CD276 CTLA4 HAVCR2 LAG3 PDCD1 TIGIT
Column: 40164_2025_Article_627.nxml-Table_1-Unnamed_1

Paper: PMC11907956
